Gene lists read by software from the paper's tables and supplementary files (Rummagene). Names were converted to human gene symbols, whatever the organism studied; row order is not kept.

Genes (6): IBSP, TRAP, TNFRSF11B, ALPL, GAPDH, TNFSF11
Column: pone.0074093.nxml--Unnamed_0
Caption: primers used were sythesized by Sangon Biotech (Shang Hai, China) and are shown in **Table 1**  Primers used for real-time PCRBSPGAPDHOPGRANKLRunX2TNAPTRAP

Paper: PMC3774640
